Source: Rummagene, which extracts columns of genes from supplementary tables. Genes are given as human symbols even where the study used another organism, and not in the table's order.

Genes (136): ABL1, ABL2, ACVR1, AKT1, ALK, APC, ARID1A, ARID1B, ASXL1, ASXL2, ATRX, BRAF, CALR, CBL, CCND1, CCND3, CCR5, CDK4, CDK6, CDKN2A, CDKN2B, CEBPA, CHD7, CIC, CREBBP, CRLF1, CRLF2, CSF1R, CSF3R, CTNNB1, DAXX, DDX3X, DICER1, DNMT3A, EBF1, EED, EGFR, EP300, ERBB2, ERBB3, ERBB4, ESR1, EZH2, FAS, FASLG, FBXW7, FGFR1, FGFR2, FGFR3, FGFR4, FLT3, GATA1, GATA2, GATA3, GLI1, GLI2, GNA11, GNA13, GNAQ, H3-3A, H3C2, HDAC9, HRAS, ID3, IDH1, IDH2, IGF1R, IKZF1, IL7R, JAK1, JAK2, JAK3, KDM4C, KDM6A, KDR, KIT, KMT2D, KRAS, MAP2K1, MAP2K2, MDM2, MDM4, MET, MPL, MSH6, MTOR, MYC, MYCN, MYOD1, NCOR2, NF1, NF2, NOTCH1, NPM1, NRAS, NSD2, NT5C2, PAX5, PDGFRA, PDGFRB, PHF6, PIK3CA, PIK3R1, PPM1D, PRPS1, PSMB5, PTCH1, PTEN, PTPN11, RAF1, RB1, RET, RHOA, RUNX1, SETBP1, SETD2, SH2B3, SH2D1A, SMARCA4, SMARCB1, SMO, SOCS2, STAT3, STAT5B, SUFU, SUZ12, TCF3, TET2, TP53, TPMT, TSC1, TSC2, USP7, WT1, XIAP, ZMYM3
Column: DataSheet_3.xlsx-Drug_library_pairs-Gene; DataSheet_3.xlsx-Gene-drug_pairs_0_1_FDR-Gene
Caption: their recapitulation of the corresponding original tumors were validated as previously described (15) ( **Supplementary Data 3**)  Neuroblastoma PDC and tumor STR profiles  Click here for additional data file

Genes (131): ABL1, ABL2, ACVR1, AKT1, ALK, APC, ARID1A, ARID1B, ASXL1, ASXL2, ATRX, BRAF, CALR, CBL, CCND1, CCND3, CCR5, CDK4, CDK6, CDKN2A, CDKN2B, CEBPA, CHD7, CIC, CREBBP, CRLF1, CRLF2, CSF1R, CSF3R, CTNNB1, DAXX, DDX3X, DICER1, DNMT3A, EBF1, EED, EGFR, EP300, ERBB2, ERBB3, ERBB4, ESR1, EZH2, FAS, FBXW7, FGFR1, FGFR2, FGFR3, FGFR4, FLT3, GATA1, GATA2, GATA3, GLI1, GLI2, GNA11, GNA13, GNAQ, H3-3A, H3C2, HDAC9, HRAS, ID3, IDH1, IDH2, IGF1R, IKZF1, IL7R, JAK1, JAK2, JAK3, KDM4C, KDM6A, KDR, KIT, KMT2D, KRAS, MAP2K1, MAP2K2, MDM2, MDM4, MET, MPL, MSH6, MTOR, MYC, MYCN, MYOD1, NCOR2, NF1, NOTCH1, NPM1, NSD2, NT5C2, PAX5, PDGFRA, PDGFRB, PHF6, PIK3CA, PIK3R1, PPM1D, PRPS1, PSMB5, PTCH1, PTEN, PTPN11, RAF1, RB1, RET, RHOA, RUNX1, SETD2, SH2B3, SH2D1A, SMARCA4, SMO, SOCS2, STAT3, STAT5B, SUFU, SUZ12, TCF3, TET2, TP53, TPMT, TSC1, TSC2, USP7, WT1, XIAP, ZMYM3
Column: DataSheet_3.xlsx-Pearson_z-scores-Gene; DataSheet_3.xlsx-Dataset_validation-Gene

Genes (123): ABL2, ACVR1, ALK, APC, ARID1A, ARID1B, ASXL1, ASXL2, ATRX, CALR, CBL, CCND1, CCND3, CCR5, CDK4, CDK6, CDKN2A, CDKN2B, CEBPA, CHD7, CHP2, CIC, CREBBP, CRLF1, CRLF2, CRYGD, CSF1R, CSF3R, CTNNB1, DAXX, DDX3X, DICER1, DNMT3A, EBF1, EED, EGFR, EP300, ERBB3, EZH2, FAS, FASLG, FBXO2, FBXW7, FGFR1, FGFR2, FGFR3, FGFR4, FLT3, GATA1, GATA2, GATA3, GLI1, GLI2, GNA13, H3-3A, H3C2, HDAC9, IGF1R, IKZF1, IL7R, JAK1, JAK2, JAK3, KDM4C, KDM6A, KDR, KIT, KMT2D, KRAS, MDM2, MDM4, MET, MPL, MSH6, MTOR, MYC, MYCN, MYOD1, NCOR2, NF1, NF2, NOTCH1, NPM1, NSD2, NT5C2, PAX5, PDGFRA, PDGFRB, PHF6, PIK3CA, PIK3R1, PPM1D, PRPS1, PSMB5, PTCH1, PTEN, PTPN11, RAF1, RB1, RHOA, RUNX1, SETBP1, SETD2, SH2B3, SH2D1A, SMARCA4, SMARCB1, SMO, SOCS2, SPARC, STAT3, STAT5B, SUFU, SUZ12, TCF3, TET2, TFF2, TP53, TPMT, USP7, WT1, XIAP, ZMYM3
Column: Table_3.docx-0-Gene
Caption: were segmented to derive the mean copy number log2 ratios of 136 genes ( **Supplementary Table S3**)  Click here for additional data file

Paper: PMC8551924
